Gene lists read by software from the paper's tables and supplementary files (Rummagene). Names were converted to human gene symbols, whatever the organism studied; row order is not kept.

Genes (5): BRAF LCK MAP2K1 RAF1 SRC
Column: main.nxml--Kinase
Caption: Experimental Procedures available online. These compounds were found to inhibit BRAF, CRAF, and SFKs (**Table 1**)  IC50 Values of CCT196969 and CCT241161BRAFV600E-BRAFCRAFMEK1COTSRCLCK

Paper: PMC4297292
